Source: Rummagene, which extracts columns of genes from supplementary tables. Genes are given as human symbols even where the study used another organism, and not in the table's order.

Genes (103): ANKIB1, ARID1B, ARID2, ATAD2B, B4GALT6, BAZ1A, BAZ2B, CDK13, CDK17, CDK6, CDKN1B, CENPV, CERS6, CHD2, CNOT6L, CRLF3, CYTIP, DCUN1D1, DOCK8, EIF2A, EPM2AIP1, ERBIN, EYA1, FBXL14, FCHO2, FNDC3A, GABPB1, GDA, GFI1, HECTD1, HERPUD2, HIPK3, HOXA10, HOXA3, HOXA7, HOXA9, HPGD, JMJD1C, KIF11, KLHL28, KRIT1, LPAR6, MBNL1, MED13L, MEIS1, METTL5, MGAT2, MPPE1, MRPL57, MSL2, MTDH, MYB, NAA16, NCOR1, NIPBL, ORMDL1, PCMTD1, PDE3B, PDS5A, PGK1, PHIP, PHTF1, PIGL, PMS1, PTGR3, PURB, RAP1GDS1, RDX, REEP3, REV1, RNF220, RPL36AL, RREB1, RSBN1L, RUNX2, SENP6, SERP1, SESN1, SGK3, SIX1, SIX4, SLMAP, SLTM, SMC4, SNX13, SNX9, ST8SIA4, STXBP5, TCF12, TNPO1, TOGARAM1, TOP2B, TRIM59, TSC22D2, TSHZ1, UBE2K, UBE3A, VCPIP1, VPS54, WAC, WNK1, ZBTB1, ZBTB25
Column: NIHMS669030-supplement-2.xlsx-MLLAF9_targets-1110003E01RIK
Caption: constructs (more than 4-fold increase; p ≤ 0.05) after Dot1L deletion (Fig. 1e and **Supplementary Table 3**)

Genes (892): ACLY, ACOT7, ACP1, ACSL1, ACSL3, ADH5, ADSS1, AFF1, AGO2, AGPAT3, AGPS, AIMP1, AIP, AJUBA, AK2, AKR1C2, ALDH6A1, ALG3, ALKBH3, ALYREF, ANAPC10, ANAPC16, ANKMY2, ANKRD17, ANKRD37, ANXA7, AP1S1, APBB2, APOO, APPBP2, APRT, AQP3, ARF1, ARFGEF1, ARHGAP19, ARID1B, ARIH1, ARPC1A, ARPC5L, ARRB1, ARV1, ASCC1, ASF1A, ASXL1, ATAD2, ATG5, ATL2, ATP11B, ATP5F1B, ATP6V0A2, ATP6V1A, AURKA, AVEN, B9D1, BAD, BAHCC1, BAZ2B, BBX, BCAS2, BCAT1, BCCIP, BCS1L, BDH1, BDH2, BDNF, BID, BIK, BLOC1S4, BLOC1S5, BOLA3, BPNT2, BRCC3, BSG, BUB1, BUB3, C1QBP, CABLES1, CALR, CAMKK2, CBR1, CBS, CCDC127, CCDC34, CCDC47, CCDC59, CCDC82, CCL28, CCNA2, CCNB1, CCPG1, CCT2, CCT3, CD55, CD99, CDADC1, CDC123, CDC5L, CDC6, CDCA3, CDCA7L, CDK1, CDK6, CDK7, CDK8, CDK9, CDKN3, CEACAM21, CELF1, CENPA, CENPN, CENPV, CENPW, CEP57, CEP70, CEP72, CHCHD7, CHEK2, CHMP2B, CHPT1, CHRFAM7A, CHRNA7, CISD1, CKAP5, CLCC1, CLIC4, CLINT1, CLN8, CLP1, CNOT6L, CNOT7, COA3, COA4, COMT, COPB1, COPS2, COPZ1, COQ3, COQ5, CORO1C, COX10, CPEB2, CREB1, CREBZF, CSDE1, CSE1L, CSNK2A1, CSNK2A3, CSNK2B, CSPG4, CSRP3, CSTF3, CT45A1, CT45A2, CT45A3, CT45A5, CT45A6, CTDSPL2, CTSC, CTSS, CUL3, CUL4A, CUTC, DACH1, DALRD3, DCAF4, DCAF6, DCAF7, DCTN4, DCTN6, DCUN1D4, DCUN1D5, DDX21, DDX3X, DEAF1, DENND10, DEPDC7, DESI2, DFFB, DHFR, DHODH, DHRS7B, DHX9, DICER1, DIMT1, DIS3L, DNAJB12, DNAJC14, DNAJC19, DNAJC24, DNMT1, DPH5, DPY30, DRC8, DTNA, DTNBP1, DTYMK, DUS3L, DYNC1LI1, DYNLRB1, DYRK2, EARS2, EBNA1BP2, ECPAS, EEF1E1, EFNA5, EGLN1, EIF1, EIF2B1, EIF2B3, EIF2S3, EIF3A, EIF4E3, EIF4EBP1, EIF4G1, ELF2, EMG1, ENSA, EPB41L4A, ERGIC1, ERGIC2, ESYT2, ETFDH, ETV6, EXO1, EXOSC3, EXOSC5, EXTL2, FAIM, FAM114A2, FAM20B, FAM86B1, FBXL20, FBXO16, FBXO17, FBXO45, FBXO5, FBXO6, FBXO8, FDX1, FEM1A, FGFR1OP2, FIP1L1, FKBP1A, FKBP7, FLI1, FLT3, FOXP1, FOXRED2, FRYL, FUBP1, FUT7, FXR1, G3BP2, GADD45GIP1, GAL, GALC, GALK2, GALM, GART, GAS6, GATA2, GCHFR, GDI2, GEMIN5, GFM1, GGA2, GHITM, GIMAP6, GIN1, GK, GLRX3, GNAI3, GNAS, GNB1, GNE, GNPDA2, GOT1, GPD2, GPHN, GPR84, GPT2, GRPEL1, GRSF1, GSPT1, GTF2E1, GTF2I, GTF3A, GTPBP10, GTPBP2, GTPBP4, GYG1, HACD1, HACL1, HACL2, HAT1, HAUS7, HAX1, HDLBP, HEATR1, HES6, HLTF, HMGCR, HMMR, HNRNPDL, HNRNPF, HNRNPR, HNRNPU, HOXA11, HOXA5, HOXA7, HPDL, HSBP1, HSP90AB1, HSPA13, HSPA4, HSPA4L, HSPA9, HSPD1, HTATIP2, HVCN1, HYCC1, ID1, IDE, IDI1, IFT22, IFT38, IGLL1, IL15RA, IL6R, ILF2, IMP4, INO80C, INSIG1, INSIG2, INTS7, IRAG2, IRAK1, ISCA1, ITGB3BP, ITPR1, KANK2, KAZN, KCNN2, KCTD5, KDELR2, KDM5B, KHDRBS1, KIFBP, KLC1, KLHL12, KLHL28, KLHL7, KPNB1, KRT10, KYNU, LACTB, LACTB2, LAP3, LARP1, LARP4B, LAS1L, LEPROTL1, LGALS8, LIG3, LLPH, LOC389831, LRPPRC, LRRC34, LRRC8B, LRRFIP2, LSM3, LSM4, LYAR, LYRM1, LZIC, MACROH2A1, MAD1L1, MAD2L2, MAFF, MAGOH, MAGT1, MALT1, MAN2A1, MAP1LC3B, MAP2K4, MAP3K20, MAP3K7, MAP4K5, MAPK1, MARCKSL1, MBNL1, MCAT, MCCC2, MCFD2, MCM10, MCM4, MCM5, MCM7, MCRS1, ME2, MED20, MED21, MED23, MED27, MED30, MED6, MEF2C, MEIS1, MEIS2, MEMO1, MEST, METTL13, METTL2A, METTL2B, METTL8, MFAP3, MIB1, MKKS, MKLN1, MLH3, MLLT10, MMADHC, MORF4L1, MOV10, MPHOSPH9, MPZL1, MR1, MRAS, MRPL1, MRPL11, MRPL13, MRPL14, MRPL16, MRPL3, MRPL39, MRPL4, MRPL43, MRPL46, MRPL57, MRPL9, MRPS10, MRPS12, MRPS17, MRPS18A, MRPS2, MRPS22, MRPS23, MRPS28, MRPS30, MRS2, MRTO4, MS4A7, MSH6, MSI2, MTA3, MTFMT, MTFP1, MTFR1, MTFR2, MTHFD1, MTREX, MTX2, MVB12A, MYBPH, MYO6, NAA15, NAA20, NAE1, NANOS1, NANP, NAT10, NCBP2, NCK1, NCOR1, NDUFAF2, NDUFB4, NDUFC2, NDUFS3, NDUFS7, NECTIN2, NEDD8, NEK6, NET1, NFU1, NFYA, NFYB, NIPA1, NIPSNAP2, NIT2, NMI, NMT1, NOL6, NOL7, NOL9, NOLC1, NONO, NOP56, NPIPB3, NPR3, NQO1, NR2C2AP, NRBF2, NSD2, NSDHL, NSFL1C, NSMCE4A, NT5DC1, NTMT1, NUBPL, NUCKS1, NUDC, NUDCD1, NUDT1, NUDT7, NUP155, NUP205, NUP88, NUP98, NUS1, OAZ1, OGFOD1, OPA1, P4HA1, P4HB, PACRGL, PAICS, PAIP1, PAK1, PARL, PARP2, PARVB, PCBD1, PCGF5, PCGF6, PCID2, PCM1, PCNP, PDCD10, PDCD2L, PDCD5, PDE7A, PDGFA, PDIA6, PDLIM5, PDSS2, PEA15, PEBP1, PEX3, PFDN6, PGAM5, PGK1, PHF10, PHF3, PHLPP1, PIAS2, PIGC, PIGF, PIP4K2A, PITRM1, PJA1, PLAGL2, PLAUR, PLCXD1, PLK4, PLRG1, PLS1, PNRC1, POC1A, POLDIP3, POLR1A, POLR2D, POLR2E, POLR3E, POLR3G, POP4, PPFIBP1, PPID, PPIE, PPM1D, PPP1CB, PPP1R2, PPP1R7, PPP1R8, PPP2R1B, PPP2R2D, PPP2R3C, PPP3R1, PPP4R3B, PPTC7, PRDX3, PRDX6, PRKRIP1, PRPS2, PRR5L, PSAT1, PSMA3, PSMD12, PSMD3, PSMD4, PSMD6, PSME3, PSME3IP1, PSMG1, PSPC1, PSPH, PTBP1, PTPMT1, PTRH2, PUDP, PUS7, PWP2, PYGL, PYROXD1, QRSL1, RAB14, RAB34, RAB35, RAB6B, RABEP1, RABEPK, RAC2, RAD54B, RAE1, RALGAPA1, RAMAC, RANBP9, RAP1GDS1, RAP2C, RAPGEF6, RASA1, RBAK, RBBP4, RBBP7, RBL1, RBM14, RBM19, RBM45, RBMX, RC3H2, RCC1L, RCL1, RDX, RETSAT, REXO4, RFC1, RFC2, RFC3, RGS1, RGS16, RHEB, RHOB, RHOBTB3, RHOF, RIDA, RNF170, RNGTT, RPAIN, RPF1, RPF2, RPL14, RPL18A, RPL39L, RPP40, RPRD1A, RRAGA, RRBP1, RREB1, RRM1, RSL1D1, RTP4, RUNX2, RUVBL2, RXYLT1, SAE1, SAMM50, SAMSN1, SAP18, SAP30BP, SAR1B, SARS2, SAV1, SAXO6, SCAF11, SCAF8, SCOC, SCP2, SDC2, SEC11C, SEC61A1, SEH1L, SELENOT, SENP6, SEPHS1, SETMAR, SF3A1, SFPQ, SHMT2, SHOX2, SIGMAR1, SIVA1, SKP2, SLAIN2, SLC16A1, SLC16A3, SLC19A1, SLC1A4, SLC20A2, SLC25A33, SLC27A2, SLC29A1, SLC2A3, SLC2A4RG, SLC30A5, SLC35D1, SLC6A8, SLC7A5, SLF2, SMARCE1, SMC4, SNAP23, SNAPC5, SNIP1, SNRNP27, SNRPB, SNRPD1, SNRPG, SNRPN, SNTB1, SNX2, SNX5, SOCS2, SORD, SPAG6, SPCS3, SPPL2A, SQSTM1, SREK1IP1, SRGAP2C, SRPRB, SRRD, SRRT, SRSF1, SRSF4, SRSF9, SSB, SSNA1, SSU72, STAR, STAU2, STEAP1, STMN3, STON1, SUB1, SUMO3, SUPV3L1, SURF4, SYAP1, SYK, SYNCRIP, SYNPO2, SYPL1, TADA1, TAF4B, TAF9, TAOK3, TBC1D2B, TBC1D31, TBCA, TBCE, TCF12, TCF3, TDP2, TEC, TFB2M, TFDP1, TFG, TGDS, TGFBRAP1, THEM4, THOC5, TIA1, TIMM23, TIMM23B, TLE3, TM7SF3, TM9SF1, TM9SF3, TMED5, TMEM126B, TMEM135, TMEM154, TMEM160, TMEM38B, TMEM41B, TMEM43, TMEM50B, TMEM68, TMEM70, TMEM97, TMF1, TMLHE, TNRC6A, TOR1B, TOR3A, TOX4, TPM4, TPP2, TRAF4, TRAM1, TRAP1, TREX2, TRIM13, TRIM16, TRIM59, TRMT5, TSEN2, TSFM, TSKS, TSPO, TSR1, TTC28, TTC7A, TUBD1, TUBE1, TUBGCP4, TXLNG, TXNDC5, TYMS, TYW3, U2SURP, UAP1, UBAP2L, UBC, UBE2G1, UBE2N, UBE4B, UBIAD1, UBR3, UBR5, UBTD2, UBXN7, UCHL3, UCK2, UEVLD, UFSP2, UMPS, USO1, USP1, USP16, USP22, USP54, USP6NL, USP7, UTP4, VDAC1, VDAC3, VPS29, WAPL, WBP11, WDR4, WIPF1, WNK1, WT1, XPNPEP3, XPO5, XPO7, XRCC4, XRN2, YAF2, YBX3, YEATS2, YEATS4, YIPF3, YTHDC2, YWHAE, ZBTB35, ZC3HC1, ZCRB1, ZDHHC4, ZHX1, ZNF395, ZNF511, ZNF521, ZNF589, ZNF654, ZNF655, ZNF713, ZNRD2, ZNRF1, ZNRF2, ZRANB2, ZXDC
Column: NIHMS669030-supplement-2.xlsx-EPZ4777_down-ABHD11
Caption: constructs (more than 4-fold increase; p ≤ 0.05) after Dot1L deletion (Fig. 1e and **Supplementary Table 3**)

Genes (232): AGO2, AHCY, AKIP1, ALG8, ANAPC13, AR, ARHGAP29, ARID4B, ATG5, ATG7, AURKB, BCCIP, BCL11A, BCL11B, BHLHE41, BMAL1, BRCA1, BRCA2, BRD4, CACNA1C, CAD, CAPNS1, CD1A, CDC20, CDC42BPA, CDC7, CDHR2, CDK19, CGN, CHCHD2, CHEK1, CHFR, CLOCK, CMYA5, COASY, CRY1, CRY2, CS, CSE1L, CSNK1D, CSNK1E, CSNK2A1, CSNK2B, CTBP1, CTNNB1, CTTN, DCLRE1A, DCLRE1B, DGKA, DGUOK, DIAPH3, DNAJB12, DNAJC7, DNMT1, DOT1L, DVL1, DVL2, DYNC1H1, E2F1, EED, EEF1G, EHMT1, EHMT2, ELAVL1, ELAVL3, ELL3, EP300, ERBIN, ESR1, ESRRA, EZH2, FASLG, FBXL17, FHL2, FIG4, FKBP1A, FOS, FOXO1, FOXO3, FOXO4, GABARAPL1, GADD45A, GAPDH, GATAD1, GFPT1, GFPT2, GTF2A1, H1-5, H2AC21, H3-4, H4C16, HDAC1, HDAC11, HDAC2, HDAC4, HES1, HEY2, HIC1, HLF, HNF1A, HNF4A, HNRNPK, HPRT1, HRAS, HSF1, HSP90AA1, HSPA1L, HSPA4, HSPA5, HSPA9, HSPD1, IKZF5, ING1, ING2, ING3, JAK1, JUN, KAT2A, KAT2B, KAT5, KAT8, KDM1A, KIT, KITLG, KPNA2, KPNA3, KRAS, KYNU, LAMA3, LANCL1, LMX1A, LTA4H, MAP2K4, MAP3K11, MAPK8, MAPT, MCF2L2, MECOM, MEF2C, MLLT1, MLLT3, MYCBP2, MYCN, MYOD1, NAT10, NBN, NCOR1, NCOR2, NEDD8, NFKB2, NPM1, NR0B2, NR1D2, NR1H2, NR1H3, NR1H4, NUDCD2, NUDT21, NXF1, PAPOLA, PARP6, PCNA, PER1, PER3, PI4KA, PKIB, PLK1, PML, POLR2E, POLR2G, PPARGC1A, PPP1R7, PRNP, PSMA2, PSMA4, PSMA5, PSMA7, PSMD1, RANBP2, RB1, RBM25, RBP1, RCOR1, RELA, RFC5, RIC8A, RORB, RPA3, RPS10, RREB1, RRP8, SAP30, SATB1, SET, SETD7, SF3A1, SF3B1, SIRT2, SKI, SLC18A1, SLC7A3, SMAD7, SMARCD2, SNAPC1, SREBF1, SRSF2, STAT3, STK4, SUV39H1, SUZ12, TLE1, TM4SF4, TP53, TP53BP2, TRIM28, TRIM34, TRMO, UBC, UBXN2A, UCP2, UGDH, USP22, USP9Y, VDR, WNK4, WRN, YBX1, ZBTB7A, ZDHHC15, ZEB1, ZMYM5, ZNF516
Column: NIHMS669030-supplement-2.xlsx-SIRT1_interacting_proteins-ACACA
Caption: constructs (more than 4-fold increase; p ≤ 0.05) after Dot1L deletion (Fig. 1e and **Supplementary Table 3**)

Paper: PMC4390532
